Paper: PMC10183130
Source: Rummagene, which extracts columns of genes from supplementary tables. Genes are given as human symbols even where the study used another organism, and not in the table's order.

Column: 13256_2023_3889_MOESM1_ESM.docx-0-Gene_symbol
Caption: Additional file 1: Table S1. List of 165 analyzed cancer-related genes
Genes (165): RB1, PALB2, IDH1, CXCR4, NF2, ERBB3, MYOD1, PRKAR1A, ASXL1, SMAD4, NRAS, RASAL1, RAD54L, ABL1, DIS3, SETBP1, HRAS, ATM, CRBN, XRCC2, ERBB4, MRE11, FGFR3, DICER1, MSH6, TENT5C, SRSF2, VHL, BTK, WT1, TSC2, JAK3, NF1, ATR, KMT2D, CEBPA, TERT, MSH2, SMARCA4, AXIN1, CDH1, FGFR1, H1-4, PDGFRB, TRAF3, EGR1, MTOR, GNAS, KRAS, TP53, H3-3B, ETV6, FAU, CSF3R, ESR1, PIK3R1, NTRK1, RAD51B, FANCA, FBXW7, RAD51C, CD79B, BARD1, U2AF1, FOXL2, STAG2, CIC, H3C3, CDK12, IKZF1, IRF4, BCOR, FANCL, STAT3, SMARCB1, CREBBP, ZRSR2, NPM1, CARD11, NUTM1, NTRK2, RICTOR, PMS2, VAV1, ERBB2, BCL2, STK11, GNAQ, ACVR1, AR, FGFR2, PIK3CA, EZH2, FUBP1, ALK, H3-3A, GNA11, FOXO1, EP300, TNFAIP3, DAXX, CDKN2C, NBN, CDKN2A, POLD1, RUNX1, MPL, BRCA1, NTRK3, CTNNB1, CALR, CHEK1, H3C2, AKT1, TET2, BRCA2, RET, SMO, PPM1D, BRAF, BRIP1, EIF1AX, ABRAXAS1, EGFR, MYD88, CDKN2B, SF3B1, ARID1A, MAP2K1, CUL4B, PTEN, RHOA, RAD50, MAP2K2, PDGFRA, BAP1, CHEK2, POLE, CCND1, APC, JAK2, MET, NOTCH1, PAX8, CBL, CYLD, KIT, DDR2, BCL6, ATRX, TSC1, KMT2A, LTB, IDH2, ARAF, TNFRSF14, ROS1, MUTYH, PTPN11, MLH1, EPCAM, DNMT3A, MEF2B, RAD51D, FLT3
